Paper: PMC12835096
Source: Rummagene, which extracts columns of genes from supplementary tables. Genes are given as human symbols even where the study used another organism, and not in the table's order.

Column: 10753_2025_2429_MOESM2_ESM.xlsx-SASP-Gene_Symbol
Genes (85): ANG, AREG, AXL, BMP2, BMP6, CCL1, CCL13, CCL2, CCL20, CCL25, CCL26, CCL3, CCL7, CD55, CD9, CSF1, CSF2, CSF2RB, CSF3, CXCL1, CXCL11, CXCL12, CXCL2, CXCL3, CXCL5, CXCL6, CXCL8, EGFR, EREG, ETS2, FAS, FGF2, FGF7, GDF15, GEM, GMFG, HGF, ICAM1, ICAM3, IGF1, IGF2R, IGFBP1, IGFBP2, IGFBP6, IL13, IL15, IL1A, IL1B, IL6, IL6ST, IL7, INHA, INHBA, IQGAP1, ITGA2, ITPKA, JUN, MIF, MMP1, MMP10, MMP12, MMP13, MMP14, MMP2, MMP3, MMP7, MMP9, NGF, PECAM1, PIGF, PLAUR, PTGES, RPS6KA5, SERPINB2, SERPINE1, TGFB1, TIMP1, TIMP2, TNFRSF10C, TNFRSF11B, TNFRSF1A, TNFRSF1B, VEGFA, VEGFC, WNT2
